Paper: PMC11791492
Gene lists read by software from the paper's tables and supplementary files (Rummagene). Names were converted to human gene symbols, whatever the organism studied; row order is not kept.

Column: cios-17-138-s001.pdf-0-Gene
Genes (26): COL9A1, GAPDH, COL1A1, THBS1, FN1, COL6A1, ELN, COL12A1, FBN1, VCAN, FMOD, BGN, COL5A1, DCN, LAMA2, HAPLN1, ACAN, COL14A1, COL11A1, COL3A1, COL10A1, COL4A1, LUM, COL2A1, TNC, COMP
